Paper: PMC10110842
Source: Rummagene, which extracts columns of genes from supplementary tables. Genes are given as human symbols even where the study used another organism, and not in the table's order.

Column: Table_2.xlsx-Table_S2-Table_S2_Primer_sequences_used_in_the_present_study
Caption: Click here for additional data file
Genes (8): ITGA6, ITGB1, LRP1, MDK, NUCLEOLIN, SDC1, SDC2, SDC4

Column: Table_6.xlsx-Table_S6-Unnamed_3
Caption: Click here for additional data file
Genes (19): C11orf96, CENPF, CXCL8, ESR1, HMGB2, HOXA10, IGFBP7, IL7R, MGP, MSX1, PCLAF, PLAUR, PLCG2, PTPRC, SERPINB1, SRGN, STXBP6, TACSTD2, UBE2C

Column: Table_3.xlsx-Table_S3-Unnamed_3
Caption: Click here for additional data file
Genes (238): A2M, ADGRL4, AGR2, AGR3, AIF1, ALOX5AP, ANGPT2, APOC1, APOE, ARHGDIB, ARMC3, ATP1B1, ATP5IF1, BATF, BCL2A1, C11orf96, C11orf97, C12orf75, C1QA, C1QB, C1QC, C21orf58, C2CD4B, C6orf118, CABCOCO1, CALCRL, CAPG, CAPS, CAPSL, CCDC146, CCDC170, CCDC74A, CCDC78, CCL3, CCL4, CCL5, CCR7, CD164L2, CD2, CD22, CD24, CD3D, CD68, CD7, CD74, CD8A, CD93, CD96, CETN2, CFAP126, CFAP144, CFAP157, CFAP276, CFAP298, CFAP300, CFAP73, CFAP90, CIB1, CIBAR2, CIMAP1B, CIMAP3, CIMIP1, CIMIP2B, CLDN3, CLDN4, CLDN5, CLDN7, CLEC2D, CLXN, COL3A1, COL6A2, COXFA4L3, CPA3, CREG1, CRIP1, CSF2RA, CST7, CTXN1, CXCR4, CYTIP, DCN, DNAAF1, DNAAF4, DNALI1, DPCD, DPY30, DYNLL1, DYNLRB2, DYNLT2B, EFHC1, ELF3, ENKUR, ENPP2, EPCAM, ERICH3, ERLN, FAM229B, FAM81B, FANK1, FCER1G, FCGR2A, FLT1, FOXJ1, FXYD3, G0S2, GATA2, GDF15, GEM, GM2A, GNG11, GNLY, GON7, GPR183, HDC, HLA-DPA1, HLA-DPB1, HLA-DQA1, HLA-DQB1, HLA-DRA, HLA-DRB1, HMGN3, HPGDS, IFI27, IFT22, IFT27, IL1B, IL2RA, IL33R, IL7R, JCHAIN, KIF9, KIT, KLRB1, KLRD1, KRT18, KRT19, KRT7, KRT8, KYNU, LAMC2, LAPTM5, LAT, LCN2, LEPROTL1, LRRC23, LRRC46, LRRIQ1, LTC4S, LUM, LYZ, MDK, METRN, MGP, MMP9, MNS1, MORN2, MORN5, MS4A8, NICOL1, NKG7, NME5, NNMT, NQO1, NSMCE1, OCIAD2, OGFRL1, OMG, PDE4DIP, PERP, PIERCE1, PIK3IP1, PLA2G7, POLR2I, PPIL6, PRDX5, PSENEN, PTGDS, PTPRC, RAB11FIP1, RAC2, RAMP1, RAMP2, RGS1, RGS2, RIIAD1, ROPN1L, RORA, RSPH1, RSPH4A, SAMSN1, SCGB2A1, SELE, SERINC2, SFRP4, SLPI, SMAP2, SNTN, SPA17, SPARCL1, SPEF2, SPI1, SPINT1, SPINT2, SPMIP6, SPP1, SPRY1, SRGN, STC1, SYTL3, TACSTD2, TAGLN, TBX3, TCF4, TCTN1, TEKT1, TEKT2, TFF3, TM4SF1, TM4SF18, TMEM190, TMX4, TPM2, TPPP3, TPSAB1, TPSB2, TSC22D3, TSPAN1, TSTD1, TUBA4B, TYMP, TYROBP, UCP2, UFC1, VWA5A, WDR54, WFDC2, ZMYND10, ZNF385D

Column: Table_5.xlsx-Table_S5-Unnamed_3
Caption: Click here for additional data file
Genes (23): APOD, CCL21, CXCL8, FABP4, FABP5, FOS, HMGA1, HMOX1, HSPA1B, HSPA6, LAMA4, MMRN1, NRP2, PDPN, PROX1, RBP1, SERPINE1, STC1, STMN1, TBX1, TFF3, TFPI, VPS35L
